Paper: PMC4549312
Source: Rummagene, which extracts columns of genes from supplementary tables. Genes are given as human symbols even where the study used another organism, and not in the table's order.

Column: pone.0136035.s002.xlsx-SNP_Call_Gene_Anottation-Associated_Gene_Name
Caption: around assayed SNPs (Fig 1) revealed 8,840 SNPs/INDELs, 3,300 of which are novel (see **S2 Table**)  Complete list of SNPs/INDELs flanking SFNBs identified in resequencing data.(XLSX)  Click here for additional data file
Genes (535): AADAT ABCA5 ABCB1 ABCC3 ABCC8 ABI3BP ACSM3 ACSM5 ACTN3 ACTR1B ADAM8 ADAMTSL3 ADCK1 ADCY8 ADD1 ADGRB3 ADH7 ADORA3 AGER AGPAT4 AK8 AMIGO3 ANKRD22 ANKS1B ANTXR1 ANTXRL AOPEP AQR ARFGAP3 ARHGAP31 ARHGEF10L ARMC10 ARMC9 ARMH1 ASH1L ASIC2 ATP6V0E2 ATRIP ATRNL1 BCAT1 BCKDHB BDNF BEAN1 BEND5 BMP6 BTD BTLA BTRC C12orf56 C19orf44 C4orf50 CA10 CACNB4 CADM2 CADPS CADPS2 CAMK2B CAMKMT CAMTA1 CARD11 CARS1 CASK CAST CBY3 CCBE1 CCDC92 CD6 CDC42SE1 CDC42SE2 CDH23 CEP135 CEP63 CEP83 CERT1 CFAP91 CFTR CGNL1 CHADL CHERP CHMP4C CHRDL1 CHST10 CIB4 CLEC12B CLIC5 CLIP1 CMIP CMKLR2 CMTM8 CNIH3 CNTN4 CNTNAP5 COBL COL14A1 COL20A1 COLGALT2 COMMD1 COMMD7 CORO2A CPQ CPSF3 CPVL CRACR2B CRTAC1 CSF2RB CSPP1 CTNNA2 CTNNA3 CYFIP2 DAG1 DCAF6 DCSTAMP DCXR DDR2 DENND2A DGKB DIAPH3 DMGDH DNAH5 DNTTIP2 DOCK1 DOCK10 DPP10 DPP4 DPP6 DPPA3 DPYD DPYS DSCAM DST DYNC1I1 EDA EEF1A1 EEIG1 EGR1 EHD1 EID1 EIF1AY EIF4G3 ELMOD1 ELP3 ENOPH1 ENTPD8 EP300 EPS15L1 EQTN ERBB3 ERC1 ESPNL EVA1C EXD3 EXOG F11R FAM135A FAM178B FAM180A FAR2 FBXO21 FGGY FHIP1A FNDC3B FOXC2 FOXL1 FRMD3 FSAF1 FSHR FUT8 FYRD1 FZD3 GABRB1 GALNT1 GALNT11 GALNT13 GALNT15 GALNTL6 GBA3 GCSAM GDF10 GINS1 GLIPR1 GLIS3 GMPPB GNAO1 GPC5 GPR157 GPR65 GPRC5B GPSM1 GREB1L GRIA1 GRIN3A GRM7 GSG1L GYG2 HACL1 HCN1 HDAC4 HDAC8 HDAC9 HDGFL3 HEATR9 HFM1 HIPK2 HOGA1 HS3ST2 HSD17B12 HSD17B4 HTR5A HYKK IER3IP1 IFT54 IGLL1 INPP5B INSC INTS9 IQGAP2 IQSEC1 IRAK1BP1 ITPR2 JAZF1 KCND2 KCNH5 KCNK2 KCNMB4 KCNN2 KCTD16 KIAA1143 KIAA1671 KIF14 KIF15 KIF16B KIF26A KIF5A KLC1 KLHL1 KLK12 KMO KSR2 L3MBTL3 LACC1 LAMB3 LARGE1 LARS2 LDHC LDLR LEMD3 LHFPL3 LIN7A LLGL1 LONRF2 LPP LRBA LRRC20 LRRC28 LRRC4B LRRC7 LRRK1 LTBP3 LY6E MAGI3 MALL MAP1LC3B MAP3K13 MAPT MAST2 MBTPS1 MCCC2 MCF2L2 MDGA2 MED13 MEIS1 MINK1 MLEC MLH1 MLLT11 MLN MMAB MOBP MORN4 MPP7 MPZL1 MR1 MRO MRPS5 MSH2 MSRA MTF1 MTHFS MVK MYO18B MYO7A MYPN NAGPA NALCN NCOR2 NDST3 NDST4 NEDD1 NEURL3 NINJ2 NLRP12 NLRX1 NMU NOL4 NOS1AP NOX3 NOXA1 NSG2 NSMAF NUDT12 NXN NYAP2 OLFM3 OR2C1 OR4K14 OR4Q2 OR5M3 OR8D4 OTOGL OTOL1 OVOL3 PACRG PATJ PBX2 PCCA PCDH15 PCDH17 PCDH7 PCDHGA8 PCNX2 PDE8B PDZD9 PDZRN3 PEBP4 PELI2 PFKFB4 PGCKA1 PGM2L1 PGPEP1L PHACTR3 PHEX PHF2 PHKB PID1 PIK3AP1 PIK3C2G PIK3CB PINLYP PIP5K1B PKIB PLAAT3 PLCB1 PLEKHG7 PLEKHM1 PLIN3 PLPPR1 PMS1 PNLIPRP2 PNPLA2 POLR2I PPARG PPP1R13B PPP1R17 PPP2CA PPP3CA PPP6R2 PRICKLE1 PRKG1 PRKN PROS1 PRPF4 PRR15 PRRX2 PSTPIP2 PTPRA PTPRG PTPRZ1 RAC3 RAD21L1 RAD50 RALGPS1 RALYL RANGAP1 RAPGEF5 RASAL2 RBFOX3 RCOR3 REEP1 RGS5 RIPPLY3 RNF123 RNF216 RNF220 RPA1 RPH3AL RPS6KA2 RRP15 RYR1 SBF1 SCFD1 SCLY SCN2A SCN8A SEC14L1 SEMA5A SERGEF SERPINB7 SEZ6L SFMBT2 SFTPD SH3BGRL2 SH3GL2 SHC4 SIK3 SIRPA SLC11A2 SLC12A8 SLC22A23 SLC24A4 SLC25A21 SLC30A6 SLC35B4 SLC35D4 SLC35F1 SLC37A1 SLC4A5 SLC6A11 SLC6A5 SLC8A3 SLCO3A1 SMAP2 SMC5 SMOX SMYD1 SMYD3 SNAP91 SNX18 SNX24 SORCS1 SPECC1L SPESP1 SPON1 ST8SIA2 ST8SIA4 STARD13 STAT3 STK10 STK3 STON2 STOX2 STXBP4 SUB1 SULT1E1 SULT6B1 SV2B TACR1 TAF1B TAFA1 TANC2 TBC1D10A TBCA TBCB TEKTL1 TENM2 TEX10 TEX14 THSD4 TIFA TLL1 TLL2 TM4SF20 TMC2 TMC6 TMC8 TMED9 TMEM117 TMEM132B TMEM167A TMEM63B TOP1 TP53BP1 TRAPPC9 TREX1 TRHDE TRIM2 TRIM24 TRIM44 TRIML1 TRIP12 TRPM8 TSHR TSNARE1 TSPAN15 TTC28 TTC7A TTF1 TTLL5 TTN TUBGCP2 TUBGCP3 TUBGCP4 TYW1 UBE2O UBE2W UCHL3 UGT1A1 UNC5D USH2A USP22 USP24 USP46 UTP18 UTRN VAPB VWA8 VWC2L WDR27 WRN XRN1 ZAP70 ZC3H12C ZC3H12D ZCCHC14 ZDHHC8 ZFP28 ZFPM1 ZMAT4 ZNF280B ZNF423 ZNF536 ZNF609 ZNF782 ZNHIT3 ZRANB3 ZSCAN9
